Source: Rummagene, which extracts columns of genes from supplementary tables. Genes are given as human symbols even where the study used another organism, and not in the table's order.

Genes (16): ITGAM, TYRO3, C3AR1, WNT3, NRP2, CCR1, NTN4, FGF13, IL12RB2, VAV1, TLR7, PTGS1, SELE, FZD5, CSF1, APLN
Column: 12920_2019_548_MOESM7_ESM.xlsx-Sheet1-Unnamed_2
Caption: Table S1. This analysis resulted in 16 candidate gene targets (Fig. 4a) (Additional file **7**)  Table S5. Identified candidate gene targets based on inverse correlation analysis including correlation coefficients and gene fold changes. (XLSX 11 kb)

Genes (729): SLC2A11, IL12RB2, STX1A, TECR, CCR1, FAM20A, ANXA4, ST3GAL1, NTN4, VEGFC, N4BP3, CDA, TRPM2, FAM120AOS, FGF13, DNM2, CASP1, MAP3K3, RASSF7, RAET1L, GRIN2C, RNF130, KL, SLIT2, MAT2A, ASPHD2, SH3BGRL, ACER3, INSIG1, TM4SF18, DCN, SREBF1, SLC27A2, ITGAM, C18orf54, LIMCH1, VANGL2, AIF1, TLE4, CELSR1, GPR34, PLAAT3, IGSF3, SLC26A2, KCNQ1, FPR1, VSIG4, DOP1B, MOK, TTBK2, NDRG1, PC, SLC12A7, ZMYND8, CP, WNT3, RFK, PRKG1, KRT15, ARMH4, TENM4, BMP4, SLC7A1, SMIM5, KAZN, AQP1, EDEM2, VAV1, RGL1, FOLR2, LAMB1, CD28, HAVCR2, EVL, TRIP10, RASSF6, ERC2, ACKR2, FAM156B, GLB1, PTPRO, CLDN6, EAF1, PRPS2, UQCRB, NCCRP1, AFAP1, UBR1, PLEKHA6, SH3PXD2A, CHAD, UPK2, CADM3, ARRB2, SFXN3, CYP11A1, SLC28A2, BZW2, CSNK1E, CCDC25, SYCP2, BLOC1S4, CALHM2, TRMT5, FOXJ3, SACK1A, CTSC, HCAR3, LHX6, PRRG1, CRH, VWCE, CEACAM7, TNKS2, AP3B2, HTRA1, TMT1B, GBA1, NMUR1, CALM2, TMEM212, CD163, CYBB, MEGF10, CEBPB, TNFAIP8, ALPK3, CYP26A1, LARGE1, TTC17, PIK3AP1, SLC16A10, HS6ST2, CLIC3, POLA1, LIMD1, LPAR5, RECQL5, SFT2D2, TOX, RCAN1, LAD1, SMARCA1, KIF2A, CLSTN3, STING1, ANKRD9, SLC6A6, FMN1, IDH1, ENTPD1, EML6, RUBCNL, CBLB, TGM2, MBD2, SLC7A8, EMID1, MPZL1, CD5L, RREB1, TGOLN2, CLEC2B, ADAM12, SPATA13, LRRC4, ACTA2, PDE3B, ECI2, FAP, CILK1, HNMT, GPAM, ARSJ, SLC7A7, ZNF354B, TMEM273, BLVRA, FAM156A, TET3, PDGFC, SORBS2, PDZD7, PLCG2, SIGLEC1, RHOD, KIF17, C12orf75, ENG, HHEX, SPTLC3, PJA1, VN1R2, GRHL1, FABP5, CCR7, EIF3E, SLC9A9, ARHGAP26, NRP2, YJU2, MAF, FAM168B, RASEF, NRIP1, SDC3, RBBP7, AGMAT, ADH5, PIWIL4, SLCO2A1, DOK3, ADGRL2, RNF223, APLN, ADAM2, MIF, GLG1, SGPP1, GSR, SYN3, HADH, EPHA1, MCM6, PLA2G15, CFAP184, VIT, ODF2L, ACER2, ADAMTS7, CSRP2, OR2T33, C3AR1, ENPP2, SCUBE2, SLC16A3, CD63, DDR1, MEOX2, MAP4, EDIL3, IL1RAP, NCSTN, LPCAT1, TLR7, OCRL, MICAL3, LYVE1, CPNE5, TPBG, RHOF, GPR45, C1QA, SRSF5, CBX4, HK2, TGFB1, RETREG1, CLEC11A, MS4A4E, DACH1, INHBA, KRTAP26-1, F3, HMGB3, CLDN9, APOL4, ST6GAL1, SCARB1, DLG2, EXPH5, BCORL1, RALYL, TBC1D26, CST6, CFL2, IL20RA, TPI1, VTCN1, FUT3, ANKRD24, SH3BP5, HSD17B2, PTPRF, SH3BGRL2, GJA1, FGF10, NAXD, PAM, VARS2, DVL1, FOXRED2, NEURL1, MORN3, MS4A6A, ABCA7, CD200R1, IQSEC1, DDR2, ABHD3, GASK1B, TADA2B, FBXL5, MAN1A1, IMPA2, LYN, FSTL3, QSOX1, LAMA2, ARNT2, ANPEP, PPME1, MYO15A, INHA, SEL1L3, C10orf90, CD33, INPP5B, SELPLG, ZNF773, LONRF2, LHFPL6, CD180, TMEM98, PRSS54, CPQ, CCDC149, RBMS3, SAMSN1, BMX, LANCL1, HMGN2, KLHL42, SATB1, SLC22A4, HCST, IL2RB, ARHGEF16, MKNK1, MYH10, KRT19, FLNB, GLIS3, FAM124B, LEP, SCN7A, CELF4, SLC35D1, ROR1, SNX20, OLFML2B, CXCL2, CYTH4, MTMR4, SNX18, ST8SIA6, CLTB, HBEGF, ADAM10, FMNL1, CALHM4, MAN1C1, OR2T8, NEK11, CSF2RB, HAPLN3, MOCS2, PIK3CB, CIMAP1B, C2, TMEM132A, CERCAM, SYDE1, TBC1D22A, LARP4B, DIO2, MMP11, SYTL5, BCAS4, NTRK2, PTDSS1, FCER1G, CORO2A, PBX1, MAP7D2, CCDC183, GUCA2A, ULBP1, GLRX, SCN9A, CXCL8, SH2D5, LCP2, MIDN, PTGFRN, DGKZ, ZSWIM4, TFPI, PAK3, ARMS2, WDR90, PPL, ILDR2, SRPX, LIX1L, BCAR3, TIMD4, SELE, MYO7B, S100A16, RTN4RL2, CCSAP, BMP1, PLPBP, SEMA6D, RYR1, SLA, MAPK13, MED13L, UST, TENT5A, NOG, SHANK2, SLC6A8, SYK, NCKAP1L, OSR1, GFOD2, TBC1D28, RASSF8, PLEC, TFCP2L1, NFASC, CD4, NR2F1, RANBP17, MUC1, LRRC1, PGD, EZR, NFATC2, KCNF1, TMEM141, CALM1, SACK1F, NOS2, SBSPON, MPRIP, FGL2, TMEM176B, UBE2S, IGDCC4, ERGIC1, FAM110B, PDK2, SLAMF1, HTRA4, BNC2, SNTB1, EGLN3, MED21, CFAP263, S100A6, WAS, RBP1, ELL, NFKBIZ, MFAP5, FAM219A, OAT, ERRFI1, SNX10, TIMP3, TYRO3, SCN11A, PRKCH, PDZRN3, H1-0, RYBP, CORO1A, RFLNB, ERLN, TMT1A, BCL2L11, NPAS2, FGD6, PLEK2, PDLIM2, SNAI1, HCK, RTN4RL1, CEACAM19, P4HA1, NTF4, MINDY2, GNA15, SLC2A4, FLT1, BHLHE41, BICC1, CSNK2A2, SLC11A2, SASH3, LFNG, DDA1, TGFBR2, RAB29, TP53I11, SIPA1L1, CRYBB1, SNX11, CPXM1, ITPRID2, BCL6, PPP1R12C, B3GALNT1, LRP3, PDPN, ANP32A, ZFYVE27, CSF1, RDH13, EFEMP1, EFNB1, PRDX6, TCHH, EPS8L1, PROCR, SPI1, MYO7A, KISS1R, MRC1, RBPJ, TLR1, UBE2Q2, ZNF443, PHYHIP, OLFML3, C1QTNF6, CDV3, TFAP2E, LY6D, CCL28, F13A1, FBXO22, CCDC152, B3GNT2, VTN, PIMREG, CILP, DPYSL3, CD53, WDR45, FAM120A, MAFF, POR, FZD5, RAB25, CDK7, C3, DOCK2, PITPNM2, EGFL6, PTGS1, GNG2, PHKA2, LRIG3, GATA3, KCNJ5, VGLL3, EBI3, GALE, VNN1, TMEM45A, SMAGP, PPP1R1C, DAB2IP, ASTE1, STXBP6, TBXAS1, EIF4H, TCF25, MNMIP1, EFS, YPEL4, HEXB, GASK1A, GPT2, ANO1, CA4, STEAP3, SNX9, NUDT16, SH3BP2, RAB3IL1, TIPE1, ARL15, NLRP2, PLEK, CHPT1, TSPAN11, FILIP1L, MAST4, TNFRSF11A, MPP1, CTTNBP2, OTULINL, ABCD1, RTL5, PPIL2, ADAMTS5, KIAA1328, HSPA12B, ADAMTS1, TMEM184A, BTNL9, SERINC5, ERO1A, TMEM132C, CHD3, LTF, SOWAHC, LAMC1, HACL2, PNCK, NPL, CYP8B1, TMEM179B, STRA6, EFHD1, EXOC6, GPIHBP1, LIMS1, IRF2BPL, FKBP2, CFI, PMP22, BIN1, MCFD2, CLIP4, TIPE2, NIBAN2, PWWP2B, QPCT, MED12L, ZYG11A, SERPINA3, DYRK4, ZNF813, SPAG4, HSD3B1, PAPPA2, DSN1, PRRX1, ARHGAP45, ARHGAP18, AMIGO2, CARD16, NECTIN4, RUSC2, CFAP58, GDPD4, UNC5C, GOLGA6L6, UBB, FANCL, LAIR1, INTS6L, PLCB2, AMACR, CA8, ARHGEF4, PSG11, SLC16A5, SYNPO, GABRP, MAFK, GAPDH, MATN2, CXXC5, ARHGAP9, CALHM3, GAS1, GSE1, INSL4, WLS, SMIM14, PYGL, SLC1A6, ARHGAP29, PIGF, LIMK1, ATP8B4, DNAH11, PCDH17, B4GALNT2, PLTP, PIK3CD, PLD4, STAT5A, PADI1, SNX2, SIGLEC6, RHBDD2, HPGDS, MORC4, SASH1, RASSF4, CNOT12, ITGA5, OLAH, RADX, PAFAH2, SERPINF1, STS, ZNF614, ZCCHC2, TMSB4X, PTPN9, TFAP2A, WNT2, FAT2, SYT12, C8orf58, TMC6, SELENOP, RCC2, ALDH1A1, IHH
Column: 12920_2019_548_MOESM4_ESM.xlsx-Sheet1-Unnamed_1
Caption: only samples, and 556 differentially expressed genes in PE + IUGR samples (Additional file **4**)  Table S3. List of differentially expressed genes in each disease group compared to gestational age-matched controls including significance values from each program and direction of expression. (XLSX 55 kb)

Genes (26): NPL, SLC9A9, RFLNB, TGFB1, DGKZ, MAP7D2, SNX18, SLCO2A1, IDH1, FGF13, MYH10, SMIM5, FSTL3, SLC1A6, NEURL1, INHA, ILDR2, GLRX, NFATC2, HTRA1, CST6, F13A1, SLC35D1, DVL1, ITGA5, VWCE
Column: 12920_2019_548_MOESM6_ESM.xlsx-Sheet1-Table_S4_Genes_found_to_be_common_between_at_least_two_disease_cohorts
Caption: the PE only samples, 155 differentially expressed genes in the IUGR only samples, and 55**6**  Table S4. List of genes common between: PE Only and PE + IUGR, PE Only and IUGR Only and PE + IUGR and IUGR Only. (XLSX 12 kb)

Genes (83): ARHGEF4, FLNB, BCL6, FAM120AOS, BHLHE41, CORO2A, IDH1, ITGA5, EDIL3, CD200R1, ALPK3, CFAP263, ENG, EFNB1, HNMT, DGKZ, ADH5, NAXD, EBI3, ANKRD24, CYBB, BLVRA, ARHGAP45, FPR1, ADAM12, FCER1G, HEXB, GFOD2, CLIC3, INPP5B, ILDR2, INHA, DNM2, ANPEP, DLG2, GSE1, DOK3, CST6, FKBP2, CLDN9, GBA1, ACKR2, CALM1, KCNF1, HAVCR2, ARMS2, FSTL3, IQSEC1, FOLR2, DNAH11, BTNL9, ERRFI1, HACL2, DIO2, C12orf75, CYP26A1, CD63, ERGIC1, HTRA4, HTRA1, GPIHBP1, GALE, CASP1, F13A1, RFLNB, CORO1A, GLRX, EFHD1, FGF13, EZR, FLT1, BMX, C10orf90, EAF1, ERO1A, CTSC, CLDN6, BCAR3, INHBA, KRT19, CCDC183, B4GALNT2, CRH
Column: 12920_2019_548_MOESM6_ESM.xlsx-Sheet1-Unnamed_1

Genes (76): RASSF7, SFXN3, SIPA1L1, MICAL3, SYDE1, TENM4, PTPN9, ZYG11A, SNX18, NEK11, TRPM2, TPBG, PDZD7, SASH3, OSR1, SLCO2A1, PLAAT3, SCARB1, PAM, NEURL1, SLC9A9, PNCK, TMEM179B, SCUBE2, QPCT, LPAR5, TET3, RCAN1, SLC35D1, NTRK2, SLC1A6, LEP, NCKAP1L, MYO7B, LIMCH1, SRPX, TGFB1, TYRO3, TBC1D28, SIGLEC6, VSIG4, PROCR, SERPINA3, SLC6A8, VAV1, PPP1R1C, NDRG1, SH3PXD2A, PJA1, TECR, MED13L, WLS, MFAP5, SEL1L3, SMIM5, OCRL, NECTIN4, RDH13, MAST4, SASH1, PRSS54, SPAG4, PHYHIP, RHBDD2, ITPRID2, SDC3, VWCE, NPL, SLC16A3, PAPPA2, SLAMF1, ZNF773, TIPE1, SLC6A6, NFATC2, RAB3IL1
Column: 12920_2019_548_MOESM6_ESM.xlsx-Sheet1-Unnamed_2

Genes (43): SRSF5, ITGA5, C1QTNF6, KIF17, SNX18, SH2D5, DGKZ, CFL2, PTPRF, GLRX, NTF4, SLC9A9, UQCRB, VWCE, INHA, RFLNB, F13A1, CLTB, QSOX1, TCHH, NPL, NFATC2, NEURL1, TMEM184A, ILDR2, NOS2, HPGDS, PRKG1, CALHM4, PTDSS1, CST6, FSTL3, FGF13, SLC1A6, TGFB1, MAF, VTCN1, SMIM5, GABRP, SFT2D2, IDH1, HTRA1, SLCO2A1
Column: 12920_2019_548_MOESM6_ESM.xlsx-Sheet1-Unnamed_3

Paper: PMC6598374
